Paper: PMC12905249
Source: Rummagene, which extracts columns of genes from supplementary tables. Genes are given as human symbols even where the study used another organism, and not in the table's order.

Column: 41416_2025_3310_MOESM1_ESM.pdf-1-Unnamed_0
Genes (11): APC ATM BRAF FBXW7 KRAS MSH3 NRAS PIK3CA SMAD4 TCF7L2 TP53
